Paper: PMC7401350
Gene lists read by software from the paper's tables and supplementary files (Rummagene). Names were converted to human gene symbols, whatever the organism studied; row order is not kept.

Column: ioaa064.nxml--Human; ioaa064.nxml--Mouse; ioaa064.nxml--Unnamed_4
Caption: family and renamed them to Tssk1 and Tssk2 (formerly named Tsk1 and Tsk2, see **Table 1**)  Current nomenclature and genome-annotated designations for human and mouse TSSKs (Sources: Uniprot [83], ENSEMBL [84], and HUGO Gene Nomenclature Committee (HGNC) [85] databases)Predicted kinase activityTSSK1TSSK2TSSK3TSSK4TSSK5TSSK6
Genes (5): TSSK1B, TSSK2, TSSK3, TSSK4, TSSK6
